Paper: PMC9701618 (part 1 of 2)
Gene lists read by software from the paper's tables and supplementary files (Rummagene). Names were converted to human gene symbols, whatever the organism studied; row order is not kept.

Column: mmc2.xlsx-Cold-Unnamed_0
Caption: Table S1. Significant DEGs identified from RNA-seq (upregulated), related to Figures 5 and S6
Genes (1094): RPS15, DNAJB11, ERH, RPL18A, ALKBH3, PIP5K1A, CTNNA1, FUS, RPL12, LAMTOR1, BCAP31, FIBP, COX5A, GMNN, FUCA2, CSTPP1, TMEM45A, ZFX, SCRG1, CENPW, RPLP2, PLPP7, EPC2, KLHDC8B, IGBP1, CARHSP1, EXOSC8, TMEM187, TSPAN31, PRPS1, DUSP15, STYXL1, RPL31, CDCA7L, RPSA, RARRES2, SLC39A14, CD63, ACTR5, RAF1, GSR, MRPL21, RNF7, MDK, NAA20, PSMC3, IFNGR2, CDC20, RPL34, SNX11, LMAN2L, APH1A, LANCL2, SELENOW, CMSS1, HNRNPAB, SGPL1, CX3CL1, IKZF1, MKRN2, DZIP1, HMGN2, SRSF5, ITGAE, CBR1, ROPN1, TMED9, FDPS, DTD1, XPO5, TRIAP1, COX17, SP110, ATP6V1B2, SDE2, NOP10, RAPGEF4, MTCH2, RPL21, GINS3, RPS19BP1, UBE2L3, AURKB, RPL7A, TXNDC17, MXRA7, EIF3D, MED30, RPN2, DCAF12, HERPUD1, NAP1L4, CA14, SDF2, NDUFB6, SDHAF2, PRDX6, RASSF1, CYSTM1, FAM229B, CMKLR2, GOT2, DPCD, CCNB1, HADHA, GANAB, FBL, POLR1D, SPCS2, ACTR10, PSMB6, RNF114, DHRS7B, MARCKSL1, IFI27L1, KRABD4, NTPCR, CENPX, MRPL54, TMSB4X, PWP1, PTRH2, CNPY2, WDR45B, VPS35L, PEBP1, TIMMDC1, ATP5MC1, TBL2, NCSTN, TMEM14C, GSTZ1, SH3BP4, JAGN1, ENSA, TMEM106C, FAF1, HSD17B7, MOXD1, NDUFAF1, IST1, CLDN6, MEA1, EIPR1, RNF4, EXT2, DTNB, PPP1R17, ZCCHC12, MLH1, CIMAP3, LRRC59, PSMB5, KDM1A, HMCES, MAL, PIP4P2, RPS8, TMEM147, ELP3, NUDT2, UBC, SLC25A38, AKR1C2, COQ5, RAE1, COPS3, HNRNPL, MGST2, RPS16, ZC3H7A, HDDC2, UBL7, VCP, SLC2A1, CHCHD6, NUP98, CHCHD1, DMD, RPL7, GSTP1, MRPL48, TYMS, TCTA, ASF1B, SLC52A2, RPL26L1, PCID2, RPL39L, CUTA, TIMM23, RHOA, RPL35, H1-10, MRPL51, EEF1B2, TUBB2B, CIAO2A, BEX3, GMPR2, CMC2, PTRHD1, RPL41, MICU1, NDUFA12, CCT7, FHIP1B, ATP5IF1, SACK1D, DDX56, GNAS, GSTO1, RPL35A, SNRNP25, NEDD8, IMP3, BLVRA, EPHA4, RPL13A, SRSF6, GPX3, TXN, TMEM14A, POP4, STOML2, RER1, RGS10, PSMB8, PRDX2, ATP6V0B, ZC3HC1, PGK1, AHCY, AKR1B1, CAP1, PHGDH, EXOSC1, PKM, HMGCL, RAB32, RPS14, SNU13, EIF3L, CLPX, TSLIG1, NDUFAB1, LRRC42, NDUFS3, SNW1, GOT1, NDUFS5, SAAL1, BEND5, NDUFA8, TRAFD1, SDF2L1, COLEC12, SUMF2, SCAND1, FKBP4, RPL9, COA3, BAALC, TMSB15A, MRPL27, GLB1, S100A10, MAGOH, ANXA7, ITGB1BP1, WARS1, DNAJB1, MZT2B, GNB1, RPA1, SMARCAL1, LAMA2, COMMD9, AFG3L2, PHB2, RPS23, ABCC5, EIF3K, CCT4, COG4, RFC2, MAD2L2, RPL10, SEM1, SWI5, TSC22D3, KPNA2, SYT13, MAP1LC3B2, RPL13, TACO1, OAZ2, PSAP, CKS1B, CFAP77, UQCRH, EIF3I, RPA2, COX14, JAM3, WDR43, S100A6, SCG5, TSEN34, AP1M1, GCAT, RPL27A, RBM3, GPC4, EMC8, OAT, MED10, NME1, EXOSC7, HAUS1, RPL27, NDUFA2, SSBP1, BAG1, STK24, ELP5, HERPUD2, RPS7, PARL, PIN4, CAT, MRPL47, PCDHGA10, MRPL33, DNASE2, JOSD2, TXNDC11, SIRAL1, TIMM8B, SLC5A6, INTS14, SNRPB, TBCA, ATP5PO, BIRC5, RPL22L1, PITHD1, GLA, KGD4, SNRNP40, WDR5, MGST3, TMEM176A, PSMB4, FEZ1, TMEM205, NUP205, LRCH1, CCNDBP1, GNPDA1, PSMB3, PCNA, POLE4, CTCF, HNRNPK, TTC1, ANXA2, ESYT1, RACK1, TPM3, NACA, VWA5A, MED27, RPS19, MRPL15, RBX1, PSENEN, SF3B5, CORO1C, JPT1, PSMC5, ATRAID, CERS5, FAM234B, GHDC, COMMD1, CDCA5, DRG1, FASTKD5, FAF2, MRPS21, RPS5, NDUFB1, CDCA2, LGALS1, VPS33A, XRCC6, HSD17B10, PRKAB1, PGAM1, FTH1, LAGE3, GABARAPL1, HARS1, C8orf33, ATP5PD, SVOP, ELOB, USP39, ATP5F1A, H2AC25, TFRC, EIF1, MAGEA3, SNRPA1, PSME2, BRMS1, FECH, RPL36, IFI27L2, CDT1, CHCHD10, YIPF1, PSMB1, STIP1, DHX15, TPI1, DDX5, PDIA6, SARS1, SLC1A3, UQCRQ, DCTPP1, CNOT9, FOSB, RPS18, EMILIN2, CLTA, NHP2, EPS8, MDH1, TMEM258, NDUFAF8, ATP5ME, SNRPF, BRK1, TRMT112, DCTN2, MCM6, TOMM7, SAP30, ATL1, CEP95, TMEM208, ATP5MK, XTBD1, MRPL16, RPL38, RPS15A, DGUOK, ROMO1, SUMF1, PLGRKT, ARL16, TXNL4A, ABRACL, CYB5B, SDHB, PRDX4, ATP6V1E1, EMP3, UBE2C, WDR70, EIF4E2, OSBPL11, RPS25, DYRK4, ZFAND2A, MPDU1, ATP5MC3, OCIAD2, PSMB7, RPL23A, SF3B6, RPL37A, GLOD4, RNF8, FEN1, TMEM126A, GLRX, TECR, MYDGF, HSPB8, C1orf54, TZMP1, COX8A, CIRBP, ILKAP, PIERCE1, SF3A3, NFKBIA, IAH1, CPVL, ATP6V0D1, NDUFA1, MED8, SAMM50, CYB5R1, DUT, DDX1, ILF2, ECHS1, SLC43A3, PPP1CA, PTDSS1, ZNF32, TMEM256, UVRAG, RPL3, CCNB1IP1, PPIA, RPS20, CMTM3, COPA, UTP18, RBM22, B4GAT1, PFDN1, TPBG, KLF11, EMC6, ALG5, RCL1, PTPN9, BOLA1, CDC25C, BOLA3, LGALS3, ZNG1F, RTF2, RPS26, COX6C, SF3B3, TMBIM6, EFEMP1, RPL29, FAM241B, RPL4, SELENOK, INSC, RPL14, CAMLG, SELENOH, METTL13, SPART, SNAPIN, PRDX1, HTRA1, PTTG1IP, ATP5MC2, ACTB, LSM2, GAS2L3, GAMT, TMEM219, AFMID, POP1, KIF20A, NDUFAF3, CCDC28B, RPS9, VDAC2, BRI3, ABCB7, A2M, S100A4, IGFBPL1, COXFA4, DTNBP1, NDUFB2, ATF4, RPS4Y1, PPIE, GTF3A, TUBB2A, COPZ1, YDJC, PSMA7, CCDC167, TMEM9, PXYLP1, NUP93, PFDN2, ANGEL1, SLC25A11, NIPSNAP1, AIMP2, ATP6V1H, ALDH7A1, FRMD6, IFT22, CDK2, RAMAC, MRPL13, SLC31A1, KDM5B, STX8, MANF, COPS9, NDN, TSC22D1, CCT3, ARHGEF28, PRPF4, TNPO3, NABP2, PSMC2, MAIP1, ZNF628, UTP4, SDHAF3, KRT10, SHLD1, EIF4H, AIFM1, IMMT, PPIH, CDK4, RPS13, RACGAP1, MRPL22, FMO1, MTX1, NOA1, PGM1, COPS6, SNX17, LEMD1, GTF3C6, ZNHIT1, MRPS15, FDFT1, MOAP1, BEX1, KARS1, PPP2R1A, STAT3, C12orf57, MRPS26, RNF41, LYRM4, PIR, SOD1, AP2B1, EIF6, UBL5, ZFY, AMFR, LCMT1, COMMD4, RBM47, RPS2, DPYD, ATP5MJ, RPL37, SIVA1, PSMB2, GSTM3, EMC3, RPL5, POLR2L, RANBP1, SPAG7, NDUFS4, RUVBL1, LOC728392, POLR2H, DRC1, RPL26, DNER, METAP1, WDR53, LDHB, S100B, AP2S1, ING4, RPS29, CNDP2, SNRPD2, DYNC1I2, PEX19, VDAC3, ANAPC11, GRXCR1, RANGRF, MRPL36, HADH, COPS5, LAP3, NUAK1, PGD, CHMP5, KDM3A, HNRNPM, SNRPG, ATOX1, BLOC1S1, CLK1, SLC3A2, RRAGA, IFT52, RRM1, COMMD3, UQCRFS1, C1orf122, CRADD, MTHFD1L, MIEN1, SERF2, GPN1, ALDH4A1, PPDPF, NOP56, SRP68, RPS12, RMDN3, CKS2, SEC11A, PRKAG1, POLR2C, COX7C, C1QBP, DUSP16, FKBP1B, MYG1, DKC1, TUBD1, HSP90AB1, ELOC, ARG2, TBCB, RPS27L, TCEAL9, PSMD4, DKK3, ETHE1, NPM1, ACTG1, GLUL, SLC35B1, TMSB10, UBE2T, COX6A1, PFKFB3, UROS, C1D, TPST1, CDC20B, PARK7, COPRS, UNG, PSPC1, CDC25A, E2F6, DAP3, HDAC1, TOX, DHX9, SMIM26, HINT1, DDB1, DNAJA1, NDUFB8, ZNF45, ENY2, EFTUD2, MRPL58, NDUFB3, C7, SELENOS, EIF2B5, SGMS1, TOMM22, DHX32, AOPEP, AAR2, PSMD6, STMN4, HAX1, UFC1, HNRNPA1, APEX1, SND1, SERPINF1, NPC2, BPHL, RTCB, DHX35, ZNF581, MRPL20, CRY1, SELENBP1, APRT, ROPN1B, CPSF7, ETF1, MRPL40, DPP3, BFAR, IP6K2, H4C9, TXNRD1, UBAP1, PELI1, SKIC8, NMU, EEF1A1, LAMTOR4, MAGED2, PHPT1, EMG1, NENF, PSMD1, SLC25A3, ARMH3, TFDP1, RPL23, GNB2, PSMD2, DCTN3, BTG3, PSMC4, CMBL, RPL18, RPL11, ELP6, FH, SCPEP1, NDUFA11, XBP1, SEMA3C, NMB, IMMP1L, STARD7, KDM4C, DNAJB6, RPL10A, BNIP1, POP5, PCDHA13, NDUFA6, EZR, ELF1, NELFCD, EIF4A3, TUBB, PCDHA4, UQCRC1, ERGIC3, EMID1, UCHL1, TALDO1, ZSWIM7, HMG20A, BEX5, EEF1D, EMC4, BOD1, MRPS31, SSR4, BZW2, SEC23B, NGDN, NOL7, PDRG1, POLR2G, PSMD13, NBAS, TRAPPC3, APMAP, NSMCE1, PCCB, HIGD2A, NDUFS2, ARHGAP20, DCTD, MACROH2A1, PRMT5, LSM7, CRABP2, SAP18, RPLP0, MRPL14, TMEM39B, EXOC4, SNRPC, FBXO21, CD9, NDUFB9, ATF1, ATP1B3, HSCB, ALKBH7, PET100, ATIC, NDUFS6, TMEM98, MRPL49, NDUFB4, ERI3, RPS27, WDR82, KIF9, PSMA6, UQCRB, MRPL11, SMIM20, BCAS3, NDUFA3, MSH6, PTTG1, CIAPIN1, PRCP, ENO1, PXMP2, MECR, UQCR10, CTNNB1, RPS11, UBE2M, RPL32, H2AZ1, VPS25, SSR2, BLVRB, AATF, TDP1, RPS6, CHST7, ACYP1, ITPA, SUMO2, MRPS18B, WDR54, PSME1, UBE2J2, JTB, CSRP2, ACSL1, RPL19, DYNLL1, NDUFB10, TK1, CCT5, PRPSAP2, SLC2A3, UIMC1, ALKBH1, AGT, EDEM2, SVBP, CFAP90, FBXO34, ATP5PB, FABP5, TSPAN33, PPP1R8, MRPL45, RPS3A, UBB, DLST, YTHDF2, NCBP2AS2, OST4, STMN1, SNRPD1, TMEM185A, RPN1, FAU, SMU1, WDR46, MYL6, HSPA5, BCL2L12, DNTTIP1, PSMA5, RAN, TMEM160, NARS2, LSM4, DDOST, ATP5F1E, PPP1R7, SEC61B, RPS27A, CENPM, NEIL2, ATXN7L3B, RHPN2, YARS1, RPL15, INTS10, WLS, CLU, SNUPN, MRPL55, CTNNBL1, MRPL44, CYC1, ACTL6A, UBE2L6, STARD3NL, SLC25A12, UQCR11, HDHD2, CIAO2B, PPT2, YWHAE, RPL24, SCCPDH, PCDHA12, IFI6, MAP2K1, NUDT16L1, GRHPR, CTSL, CASP7, ASH2L, NSDHL, PMEL, KLHL13, OSBP, EMD, RPL8, INTS15, SUSD6, PSMC1, NDUFB11, RPS28, RPL6, RPLP1, RPL30, UNC119B, TFB2M, UQCRC2, LTAP1, COX4I1, ECI1, NQO1, SMDT1, ATP5F1B, COX7A2, BLMH, NAXE, TMEM39A, SMYD3, RPS3, RPS10, OSER1, ATP10D, CMC1, SETD3, C12orf75, AKR1C1, AKR7A2, UBA52, UXT, PLK1, MRPL52, SLIRP, COX7B, RPS24, TNFRSF19, PIK3IP1, AKR1A1, FUNDC2, HEBP1, RPS4X, RPS21, ATF3, CLDN11, GPX1, SAE1, UQCC2, RBBP7, FGFBP3, SNX12, COX6B1, ACBD6, NT5C3B, PGLS, MATR3, PARD3, ACOT1

Column: mmc2.xlsx-Cold-gene_name
Caption: Table S1. Significant DEGs identified from RNA-seq (upregulated), related to Figures 5 and S6
Genes (1095): SVOP, CHCHD6, RPL29, BEX5, MAL, PARL, ARL16, ZNHIT1, PSMB7, GABARAPL1, ASH2L, ATP5F1A, BIRC5, RPL19, RPLP1, PWP1, SDE2, SUMF2, HDDC2, COMMD1, TK1, LDHB, NUP98, FBL, DHX9, CTNNB1, RPL8, PGK1, FEN1, YDJC, FAU, STOML2, TUBB2B, COXFA4, COPS5, RPL10A, NEDD8, COX6A1, HSCB, HMGCL, PRDX6, NDUFB9, ALKBH1, HNRNPM, EMP3, ALG5, HARS1, MED10, C12orf75, TRAFD1, RPS4X, CMC1, PKM, MRPL21, RNF41, MRPL49, PSMC1, PSMA5, CAP1, PSMD2, TXNDC11, RAF1, COX14, RPL34, LRRC59, RPL4, MYDGF, INTS10, DDOST, INTS15, INTS14, ATP10D, RPS11, DTD1, KGD4, BRK1, NBAS, SVBP, MRPL44, ENO1, APH1A, CIAO2A, GMPR2, ATP6V0B, FRMD6, COPA, SKIC8, SNU13, RPL35, EIF4H, PTTG1IP, KARS1, FKBP4, GNB2, RPN2, MRPL14, NDUFA11, SRSF6, NT5C3B, COPZ1, ATP5MK, CLDN11, ATP5PB, NAA20, C1orf54, AIFM1, FAF1, PFKFB3, PSME2, ACTR10, KLF11, RPL11, AKR1A1, RRAGA, SMDT1, SUMF1, EXOC4, HDAC1, RPS3A, ROMO1, GPX1, GHDC, NFKBIA, NOP56, IFNGR2, SLC25A11, PPP2R1A, RPL13, RAPGEF4, UBE2T, ATXN7L3B, SLC31A1, NCBP2AS2, XRCC6, AGT, LANCL2, YTHDF2, ARHGEF28, IST1, TMEM39B, GLOD4, DRG1, HNRNPL, MRPL55, NAXE, SRSF5, SYT13, SNRPF, ATP5ME, DDX5, AAR2, MYG1, FBXO21, SDHAF2, GSR, CYB5R1, SELENOK, ANXA7, MAGED2, MRPL33, DPP3, PSMA7, TOMM7, SLC5A6, RPL13A, GNAS, CERS5, SH3BP4, DPCD, NDUFA2, CMTM3, SP110, TMEM9, HIGD2A, RHPN2, PSMC2, UCHL1, TMEM126A, COX17, LGALS3, FABP5, TMED9, ATIC, CORO1C, CTCF, GOT2, GINS3, SEC11A, RPL21, DUSP15, KPNA2, TIMM8B, VDAC2, C8orf33, SPART, BLVRA, SCG5, MACROH2A1, AATF, RPS23, BCAP31, RPA1, NOA1, SAP18, ACTL6A, UBE2J2, TRMT112, CPVL, FAM229B, CTNNBL1, SLC39A14, VPS33A, RPS19, OST4, MAIP1, COPS9, VPS35L, NMB, HSD17B7, ACBD6, RNF8, WDR5, DNAJB11, MRPL20, ZNF628, IKZF1, PMEL, MYL6, GAS2L3, HNRNPAB, SDHAF3, ZNF581, GSTM3, OAT, MRPS31, S100A6, XTBD1, MCM6, H1-10, S100A10, KLHDC8B, LTAP1, POP4, PSMB4, FUNDC2, XBP1, EIF3K, PSMD1, LAGE3, SLC25A38, POLR1D, RPL18, PSAP, CMSS1, MRPL51, SNX17, RPL10, RPL39L, JAM3, HDHD2, UTP4, PXYLP1, CDC25A, RAB32, DNAJA1, PGLS, SPAG7, STARD7, PHB2, DCAF12, KDM3A, ATP5PO, MPDU1, ATP5MJ, RPS14, AP2S1, EXT2, RER1, PCCB, LSM2, UQCRH, MRPL16, FASTKD5, CDCA5, ATP5PD, RPL41, EIF6, EMILIN2, TMEM256, MKRN2, H4C9, AP2B1, POP1, SLC2A3, AKR1C2, DZIP1, SGPL1, DHRS7B, TFB2M, RPSA, EMC8, EIPR1, IAH1, OAZ2, SACK1D, TSPAN31, CRABP2, ENY2, UBC, SAAL1, DCTD, CMKLR2, TPM3, ATP5F1B, MEA1, NDUFA8, COX8A, RBX1, PTDSS1, RPL26L1, CTNNA1, NDUFAF3, GTF3A, ELOB, RGS10, STMN4, YARS1, CLU, UBE2L6, PSMB6, RPLP2, MRPL27, EEF1D, WLS, HINT1, MED8, WDR54, PFDN1, EIF4A3, BAALC, TBCA, DHX15, JPT1, CYB5B, TSLIG1, TBL2, GNB1, WDR46, ASF1B, ZNG1F, RPL31, COQ5, PIR, DPYD, RPL37, ATP6V1B2, ETHE1, DHX35, PSMB2, UQCRFS1, AMFR, TIMMDC1, RPS4Y1, DLST, MECR, BTG3, NHP2, ALKBH7, UTP18, WDR53, UQCRQ, HTRA1, PFDN2, HERPUD1, C12orf57, POLR2H, ZC3H7A, DYNC1I2, C1D, TFDP1, RPS26, C7, RPS20, PRPF4, TMEM45A, SNRNP25, EXOSC1, MRPL54, CYSTM1, ATP6V0D1, RCL1, PCID2, SARS1, RPS10, UQCR11, NDUFB2, UBB, CENPW, NDUFS2, UNG, MAP1LC3B2, ATP5F1E, TIMM23, AFG3L2, SNX12, PSMD6, SMYD3, PDIA6, ATRAID, RPS16, PEBP1, EDEM2, FOSB, LAMTOR4, COMMD4, TRAPPC3, HSD17B10, SIRAL1, POLR2L, CCNB1IP1, SGMS1, VDAC3, TMSB15A, ZFX, TUBB, OSBP, SNAPIN, MLH1, GPN1, RPL7A, TMEM39A, RBM47, PIN4, TOX, RPL23, YIPF1, TMEM208, IFI27L2, DNAJB1, MTHFD1L, NPC2, ITPA, DGUOK, CMBL, RPL9, BOLA3, NOP10, TMEM160, RFC2, FGFBP3, SEMA3C, UFC1, SUSD6, CIAPIN1, NDUFAF1, MAD2L2, MED30, COX7B, CDT1, S100B, RAN, ING4, BRMS1, PSENEN, PIERCE1, MOXD1, IMMP1L, MSH6, PGM1, HEBP1, RRM1, PSMC4, ACYP1, NDUFB10, ALDH7A1, ATF3, EIF3I, VPS25, CA14, PPP1R7, RPS6, RPN1, SMARCAL1, FTH1, SLIRP, RPA2, MAGEA3, RPS18, MOAP1, FUCA2, COX4I1, CTSL, PSMB1, BNIP1, AURKB, UQCR10, CDC20, RPS9, RPS19BP1, TPI1, PPDPF, BOLA1, SELENBP1, UBE2C, KRT10, PRPSAP2, TFRC, PXMP2, NUAK1, ABCB7, ANXA2, PET100, CEP95, GSTP1, BEX1, DCTN2, RPS2, STYXL1, HMG20A, INSC, ZFAND2A, MRPL15, WDR43, NDUFB8, PTTG1, LEMD1, BEX3, CD63, LYRM4, TDP1, MTX1, EEF1A1, JOSD2, GOT1, H2AC25, DHX32, SOD1, NSMCE1, AFMID, CLPX, SCRG1, SRP68, RPL18A, PSMB5, TPBG, PCNA, RPL27A, RPL22L1, MRPL48, HADH, ELP6, HADHA, BRI3, APEX1, SF3B6, SCNM1, SF3A3, SLC25A12, PSMC3, MRPL40, EMD, LSM7, APMAP, DYRK4, ANAPC11, ETF1, UBA52, TMEM14A, HNRNPK, SEC61B, TUBD1, CBR1, TMEM14C, CFAP77, SNRNP40, ZFY, APRT, NME1, CDCA7L, NDUFAF8, ATP6V1H, RPS5, BZW2, ACOT1, FAF2, UQCRC1, IMP3, RPS24, COX7A2, SWI5, SNRPC, BAG1, SLC35B1, CCDC28B, NUDT16L1, TMEM219, UBL7, OSBPL11, RPL32, NTPCR, CCNB1, MDH1, FBXO34, CCT7, EEF1B2, SELENOH, PLPP7, POLR2G, JAGN1, TXNDC17, COX7C, IGFBPL1, HERPUD2, CMC2, TPST1, EMC3, TMSB4X, SERPINF1, TTC1, PTRHD1, NUDT2, KRABD4, FKBP1B, ATF1, UBE2L3, ILF2, UXT, PIP5K1A, PPP1CA, RPS25, TSPAN33, HAX1, CFAP90, MIEN1, NDUFA12, SNRPB, SNRPA1, GANAB, KIF20A, CKS1B, MED27, RPL27, LCMT1, KIF9, CPSF7, A2M, BPHL, CAT, SPCS2, UQCC2, CHMP5, STAT3, UIMC1, C1QBP, MRPS21, GPX3, CASP7, RPS28, CYC1, STX8, BLOC1S1, CCNDBP1, FEZ1, GMNN, EFTUD2, BEND5, RPL26, SDF2, ROPN1, PRPS1, SAE1, LSM4, PDRG1, RPL30, ZNF32, NABP2, JTB, ECI1, SEM1, ARMH3, GLRX, TMEM176A, RPS27, TMEM187, DDX1, DMD, RPS15A, TCTA, EMG1, ATP5MC2, IMMT, FMO1, DNTTIP1, MRPL45, CNPY2, PSPC1, UBL5, PHPT1, ERGIC3, MRPL22, MRPS18B, CDC25C, RNF114, ARHGAP20, RPL7, RPS7, NDUFB6, HMGN2, DNAJB6, SNW1, OCIAD2, HSP90AB1, RTF2, PPIE, SMIM20, RPS27A, RPS3, AOPEP, WDR45B, EZR, TSC22D3, PRDX4, PARK7, NDUFAB1, RAMAC, EMC4, RACGAP1, TXNL4A, TBC1D7, SND1, LMAN2L, SIVA1, NQO1, ATOX1, SCAND1, ERI3, ENSA, ZC3HC1, TRIAP1, ELF1, PGAM1, BLMH, NDN, SLC2A1, SNRPD1, GRXCR1, PRDX2, SAMM50, NAP1L4, PSMC5, COA3, NMU, ERH, RAE1, ROPN1B, PEX19, EMC6, FIBP, EIF3L, RANGRF, PRMT5, SLC3A2, CRADD, FDPS, CDK4, MRPL11, ALKBH3, CHST7, TMEM205, PSMA6, RANBP1, NDUFA6, COMMD9, BOD1, CENPM, CD9, NDUFA3, RPL12, FECH, PSMD13, GSTZ1, H2AZ1, NOL7, GCAT, FAM234B, DCTN3, ATP1B3, TECR, CX3CL1, RPL5, CNDP2, RPS13, ACSL1, NACA, RPS8, PCDHA13, CNOT9, RPL35A, PLK1, GPC4, RARRES2, AKR1B1, DYNLL1, GLA, COX6B1, TMSB10, HNRNPA1, ATP5MC1, SLC25A3, RPL38, NENF, RPLP0, TUBB2A, YWHAE, UQCRB, BCAS3, PRDX1, SERF2, LRCH1, FUS, CAMLG, AKR1C1, NELFCD, RPL36, RNF4, UBAP1, TMEM98, MICU1, KLHL13, HSPB8, STARD3NL, MXRA7, RNF7, ACTG1, DUT, NUP93, POLE4, NPM1, GLUL, HAUS1, DAP3, GLB1, LAMA2, RPL3, CCT3, MTCH2, PCDHGA10, MRPS15, SDHB, CLDN6, AKR7A2, PTRH2, SLC52A2, MANF, DKC1, COMMD3, ELP5, PHGDH, ELOC, ABRACL, MAGOH, MGST3, RPL6, MGST2, ARG2, NDUFB11, TMBIM6, TMEM185A, NDUFS4, UROS, CDK2, ATL1, PCDHA12, UNC119B, AIMP2, PTPN9, EFEMP1, AP1M1, SNUPN, EPC2, NDUFS3, ATP5IF1, PPIH, WDR82, BLVRB, PPT2, IFI27L1, SELENOS, WARS1, RPS21, CCDC167, STMN1, DUSP16, EIF1, PLGRKT, TXNRD1, CLK1, ABCC5, PPP1R8, TALDO1, MARCKSL1, XPO5, TXN, DNER, S100A4, HSPA5, LAP3, EIF2B5, SNX11, ILKAP, PRKAG1, SELENOW, RPS15, BCL2L12, RACK1, GSTO1, MRPL47, DDB1, CCT5, SSR4, PRCP, NDUFA1, PCDHA4, SLC1A3, ATP6V1E1, PIK3IP1, TSEN34, IP6K2, SHLD1, EIF4E2, SDF2L1, B4GAT1, EIF3D, SCPEP1, IFT52, UQCRC2, LRRC42, ESYT1, METTL13, VCP, UVRAG, RPL37A, NDUFB3, POP5, RBM3, MRPL58, SAP30, RBBP7, SF3B3, SMU1, WDR70, ZSWIM7, RHOA, SUMO2, LGALS1, CUTA, TMEM106C, SNRPD2, MRPL13, POLR2C, C1orf122, VWA5A, LAMTOR1, MDK, DTNB, KDM5B, STIP1, CDCA2, ITGAE, NDUFS6, RMDN3, TMEM258, RPS29, CENPX, ATP5MC3, MRPL52, SCCPDH, RASSF1, OSER1, SNRPG, RPS12, NDUFB1, FH, PRKAB1, PSMD4, EPS8, CSRP2, CKS2, RPL23A, PSME1, MRPS26, CHCHD10, GRHPR, MATR3, DCTPP1, PARD3, FAM241B, NDUFS5, COX6C, ELP3, FHIP1B, RBM22, E2F6, SEC23B, TMEM147, COPRS, GNPDA1, MRPL36, USP39, PSMB8, GAMT, ACTB, ANGEL1, SETD3, TYMS, CSTPP1, CIAO2B, DKK3, TSC22D1, CLTA, PPP1R17, TNPO3, SMIM26, EXOSC8, RUVBL1, TBCB, TCEAL9, COLEC12, EPHA4, RPS27L, STK24, ALDH4A1, NARS2, NSDHL, TACO1, NCSTN, COPS6, NUP205, CIMAP3, NIPSNAP1, BFAR, NGDN, ECHS1, PGD, DDX56, PIP4P2, PPIA, COG4, HMCES, TZMP1, ATF4, RPL24, MZT2B, DTNBP1, CHCHD1, CDC20B, KDM1A, NDUFB4, METAP1, IGBP1, EXOSC7, KDM4C, ITGB1BP1, NEIL2, AHCY, UBE2M, EMID1, PELI1, IFT22, COPS3, TOMM22, SLC43A3, GTF3C6, PSMB3, ZCCHC12, CRY1, MAP2K1, CIRBP, RPL15, COX5A, PITHD1, CARHSP1, IFI6, SSBP1, SSR2, ZNF45, RTCB, DRC1, RPL14, FDFT1, CCT4, ACTR5, DNASE2, SF3B5, TNFRSF19
